Paper: PMC10198266
Gene lists read by software from the paper's tables and supplementary files (Rummagene). Names were converted to human gene symbols, whatever the organism studied; row order is not kept.

Column: v1.xml-Table-Unnamed_0
Genes (64): RAB18, POLR3B, FTO, PNPLA6, FSHB, DCAF17, NRP1, CCDC141, NDNF, HESX1, CHD7, LGR4, SOX10, GNRH1, GNRHR, AMH, RAB3GAP1, TAC3, LHB, FGF17, FLRT3, SRA1, PROKR2, LEP, SOX2, HS6ST1, DUSP6, PLXNA1, RAB3GAP2, LEPR, POLR3A, WDR11, DMXL2, HDAC8, FGFR1, STUB1, TACR3, PCSK1, SEMA3F, CPE, TUBB3, AXL, RAB2A, HFE, PROP1, TCF12, SMCHD1, KLB, IGSF1, SOX3, TBC1D20, KISS1, KISS1R, PROK2, PLXNA3, PHF6, SEMA3A, AMHR2, NRP2, FEZF1, SEMA3E, IGSF10, FGF8, SPRY4
